Paper: PMC11514642
Gene lists read by software from the paper's tables and supplementary files (Rummagene). Names were converted to human gene symbols, whatever the organism studied; row order is not kept.

Column: 10020_2024_Article_946.nxml-Table_4-Unnamed_0; 10020_2024_Article_946.nxml-Table_6-Unnamed_0
Genes (16): PRDM7 MECOM PRDM4 PRDM11 PRDM14 PRDM16 PRDM12 PRDM15 PRDM13 PRDM8 PRDM5 PRDM6 PRDM1 PRDM9 PRDM2 PRDM10

Column: 10020_2024_Article_946.nxml-Table_5-PRDMs
Genes (13): PRDM12 PRDM4 PRDM5 PRDM14 PRDM15 PRDM2 PRDM16 PRDM13 PRDM9 PRDM7 PRDM11 PRDM1 PRDM10
